Source: Rummagene, which extracts columns of genes from supplementary tables. Genes are given as human symbols even where the study used another organism, and not in the table's order.

Genes (5): BAG6 C6orf47 GPANK1 MSH5 PRB3
Column: 12866_2025_4449_MOESM1_ESM.xlsx-table_S1-Unnamed_1

Paper: PMC12573916
